Source: Rummagene, which extracts columns of genes from supplementary tables. Genes are given as human symbols even where the study used another organism, and not in the table's order.

Genes (10): CCL5, CCR1, CD36, CXCL10, CXCL13, CXCL2, CXCR3, ICAM1, IL10, IL6
Column: DataSheet_2.docx-0-Gene
Caption: and a 269bp fragment of the G6pd gene was amplified with G6pd_F and G6pd_R (**Supplemental Table 1**)  Click here for additional data file

Paper: PMC8386684
